Paper: PMC10785356 (part 3 of 4)
Source: Rummagene, which extracts columns of genes from supplementary tables. Genes are given as human symbols even where the study used another organism, and not in the table's order.

Column: 12859_2024_5632_MOESM17_ESM.xlsx-GSVA-Unnamed_2
Genes (575): ZIC4, HUS1, SNRPB, HSPE1, RUVBL2, EIF2S1, ATIC, MRPS17, SERPINB5, OSER1, CDK7, CTPS1, EIF4EBP1, GADD45G, EIF3A, CDK12, RHOT2, CDC45, JAM3, UBE2N, HMGA1, TK1, FBL, CTSV, ARL4A, PSMA1, EPPK1, SYNCRIP, KRT18, UTP11, PDP1, EHD2, USP18, TNFAIP1, DDX39A, PCBD1, HMGA2, CCNB2, DGKH, NUP93, SPIDR, CENPF, DHX9, RPA3, CRIP1, MRPS35, TGDS, MRPS10, PSMA7, RBM42, LAPTM4B, CXCL8, WDR43, IFI6, IFI44L, UCHL3, CHI3L1, GTPBP4, EFNA2, FEN1, SMPD4, ANP32E, BMP1, GTF2F2, MRPS28, PRDX1, PA2G4, RRP9, MCM2, RFC2, MMP3, IRAK1, MMP14, TUBA4A, RRM2, MMP7, CCL8, ANXA2, NMU, S100A11, KBTBD2, NCBP2, CARHSP1, MRTO4, MYOF, GDF15, PDK3, RTF2, POLQ, DHX8, INHBA, TACC3, HELLS, LDHA, KLK10, PNPO, EIF6, IPO5, POLR2D, KARS1, POLR1D, PSMB1, TIMP1, POLR2G, MCM10, NAA15, PPRC1, HSPA8, ZWINT, CSE1L, DPM1, L1CAM, PFDN2, PTTG1, MRPL17, NUP155, RMND5A, NAE1, USP10, URI1, SIVA1, IFIT1, FAM216A, CXCL10, SRSF2, CACYBP, NR2F6, FOXM1, RNF123, DHFR, NIP7, NAA10, ILKAP, SLC5A3, ANKRD40, RRM1, TEX2, SLTM, DLAT, PTDSS2, TIMELESS, RCC1, DKC1, CENPN, HSPA4, CLDN1, SOD2, LDHB, ACTN1, POLD2, SMARCA4, PDSS1, RSL1D1, ARPC4, TRIP6, DDX18, BACE2, PLPP3, USP7, CD44, NOLC1, RACGAP1, CCT5, ELMO2, MRPL3, NIT2, HMGB1, TFAP2A, DPP3, ITPA, PCNA, AHCY, PUS1, KIF15, IQGAP1, HILPDA, ZFTA, CENPX, JUP, MRPS16, GSS, ESF1, MYB, NOP16, PFKP, CCT3, UNG, ADAP2, FJX1, DOLK, IL17RB, SLC52A2, PPME1, EMC8, ETV4, NAP1L1, MCM5, EIF5A, CSTF1, DAP3, PLAU, EPS8, POFUT1, BCAP31, CCT7, HJURP, AGO2, KIF14, CCNA2, RHOBTB1, ABCF1, PLCB4, POLE2, NDC80, FXYD5, SSB, SHMT2, MAD2L1, IFITM3, TUBB6, NASP, TKT, CBS, TM4SF1, KLF5, APOE, BHLHE40, ATAD2, GFOD1, ZNF592, COPS8, NELFCD, BUB1B, NPM1, CDC34, UBD, PFDN4, HMGB3, TOMM70, LAMP1, EBNA1BP2, DCAF7, RAC1, HSPD1, BAG2, NUAK1, ADORA2B, LACTB2, EPRS1, DSCC1, DEF8, CD180, ALDH1A2, MRPL9, PIEZO1, NQO2, MYBBP1A, REPS2, ASPM, EZH2, NOL8, MTHFD1, ADISSP, EIF3B, NONO, KLHL21, INTS7, LAMC2, SOX9, SH3GL1, MT1H, MSRB1, GCSH, AQP1, IL15RA, MELK, SORD, GAD1, HOXA10, TREM1, DLGAP5, CKAP5, MMP1, PARP1, GLO1, ABCE1, HMMR, CCNB1, RFC5, RHEB, TOMM20, PMEPA1, FBXO11, PARVA, EIF4A1, AKR1C3, ZYX, PWP1, NUP58, PARPBP, MACROH2A1, RUVBL1, GTF3A, TMED9, DNAAF2, ATP11A, TPI1, BUB1, C8orf33, CENPA, MCM3, MIPEP, MT2A, BUB3, MAGEA3, PSMB3, MCM7, CDKN3, NES, GNL3, GRN, PTDSS1, SLC39A4, ARHGAP8, MCM4, NOP56, BARD1, MAK16, NME1, IFITM1, GPR20, AAMP, POP1, UBA5, NCAPG2, SMARCE1, TPX2, GTSE1, HOXA9, LIMS1, CEP55, TOP2A, PSMA3, MPHOSPH6, NUSAP1, XPO1, CSTF3, COL1A2, WRNIP1, TBCE, KRT7, PTMA, AURKA, TMPRSS4, PTCD3, HPGDS, RCN1, IDH3A, JPT2, BAZ1A, PSMD14, EFNA4, F12, E2F8, CKS2, NMI, SOX4, FERMT1, MYG1, CCND2, PRC1, ILF3, PSMB8, RAD54B, HSPH1, POP7, ECT2, NEK2, DDX21, SHQ1, BZW2, TRIP13, HNRNPK, HOXC6, ZMYND8, SNRPD1, SAC3D1, TNFRSF12A, PSMB5, CENPU, TIMM13, AMPD2, BIRC5, PPP1R14B, SKP2, PUS7, TBXA2R, CCNE1, CEMIP, FOSL1, PUM3, GPSM2, CDK1, GPRC5A, PTPN12, TMEM158, STK3, CYP1A1, CKB, SMC4, WDR74, NOP14, GINS4, LY6E, EPHB2, KIF18B, MKI67, VARS1, ASS1, RARRES1, PKM, RPN1, DHRS9, MMP10, HOMER1, GEMIN6, SSRP1, BCL2A1, HSP90AA1, EIF2B3, SET, GLRX3, DNAJA3, KIF23, KIF20A, CDC37, GGH, OLR1, GBP1, PES1, JADE1, CKS1B, RWDD1, FUBP1, CXCL1, ATP1B3, SLC9A1, MSX2, CDC6, MRPL13, GSK3B, CDC20, NCAPG, TBCB, C1QBP, PRPF4, TRAP1, CYC1, IFITM2, RAD51AP1, PRKDC, COL7A1, TFAP2C, PCLAF, TTK, SRM, PXDN, SALL1, POLD3, CD9, GCLC, FAR2, MYC, TGFBI, CTSB, DDX27, LRP8, PTK2, ARHGEF12, MTCH2, NPIPA1, SASH1, PRMT1, RAN, ENO1, FABP3, SLC20A1, PLS3, PSMG1, SEPHS1, SNRPA1, SPP1, MREG, KHSRP, PAFAH1B3, ECI2, METTL2B, SFXN1, DTL, THY1, PSMB7, CAMK2N1, KNTC1, LGALS9, CALU, UBE2J1, CENPM, THEM6, KIF4A, LAMA5, ITGA2, NSUN5, NEBL, RANBP1, CTNNB1, CDC123, CLDN7, CDC25B, NUCLEOLIN, EIF4B, HSPA9, FAM50A, FANCI, CDH3, PSMD12, DEPDC1, SELENOP, TFPI2, CCT2, TRIB3, PREP, ZMIZ1, MYBL2, CLDN3, GINS1, HMGB2, AATF, COL4A1, PGRMC1, ETS2, SLIRP, DUSP14, UPP1, TPM4, PSMD4, KPNB1, MTX1, SPARC, H2AZ1, ENG, UBE2C, AZGP1, MYRF, ABHD11, HSPB1, SCRIB, TARS1, PDXK, LIF, NIN, APEX2, S100A10, PBK, CALML4, ISG15, RPS21, DUSP6, BORA, ITGB5, DDX24, CAVIN1, BRCA1, MT1X, DNAJC2, PERP

Column: 12859_2024_5632_MOESM17_ESM.xlsx-DRW-Unnamed_2
Genes (306): ITGA1, ITGA9, RBPJL, CTNNA1, SOX2, AXIN1, SMAD4, SCRIB, ADORA2A, TNR, MAP2K3, CDKN1B, EIF2AK2, PLCE1, COL4A5, FZD6, CDK2, CHAD, F2R, FRMD1, RRAS, BMP6, MYB, ITGA2, FZD4, RAPGEF2, BIRC5, FASLG, GSK3B, SHC3, RALGDS, EGFR, PLCG2, ITGB7, ATP6V0C, TGFB2, COL6A2, PPP2R3B, NOTCH1, RELA, IFNA21, AMH, PIK3CB, ADCY7, BDNF, ANGPT1, GH1, PPP2R1B, PPP2R3C, ATP6V1B2, MAPK14, ID1, EIF4EBP1, TEAD4, WNT4, VTN, CALML3, FZD2, GADD45B, FGFR2, CRKL, IL4, CCNE2, YAP1, OASL, CREBBP, CNR1, IFNA7, LAMC2, LAMB2, SIPA1, RASSF1, MET, CDKN1A, GNG7, LAMB4, POU5F1B, TLN1, COL4A3, BMP4, BAX, NGF, HRAS, EVL, EFNA2, STAT1, TSC1, RAPGEF6, NOTCH2, WNT7A, COL4A1, BCL2L1, NF2, ATP6V0A2, CHD4, ERBB4, ITGA10, PRLR, THBS2, LPAR1, IFNA5, WNT2, PPP1CB, ATP6AP1, KIT, MAPK3, CSNK1D, MAGI2, ATP6V1F, GNB2, TRAF3, PPP2R2B, EFNA4, DLG4, CREB3, FGF23, ANGPT2, IL6R, PFN1, EGF, PTGER4, MYC, SGK3, EFNA5, ATP6V1G1, IFNA10, CASP9, RAPGEF5, NRAS, RBL2, LRP5, PSMC1, IFNA1, MGST3, COL2A1, WNT6, LAMA1, PRKD1, ARAF, MDM2, IFNA14, SMAD1, PPP2R1A, NOTCH3, FYB1, WNT16, MX2, GSTA2, E2F1, THBS3, CSH1, NANOG, SMARCA2, CTNNB1, PLCB2, ID3, BMPR2, YWHAB, THBS4, LIF, COL6A3, STK3, ENAH, HDAC1, TNFRSF1A, GSTA4, CHRM2, CCNE1, CSF1R, COL1A2, GYS2, IL4R, FGF9, LAMA2, SHC1, CDK4, PGF, NQO1, SMARCA4, GRB2, HDAC2, COL4A6, PLCB4, TRADD, IFNA16, COL9A2, RAC1, RPS6, ATP6V1G2, YWHAQ, TCF3, GSTM2, FGF5, IFNB1, GNAI3, MFNG, ATF6B, GADD45G, PATJ, BMP5, ADORA2B, WNT8B, MAML1, FZD3, CCNA2, KLF4, PPP2R5D, INHBA, COL4A2, KEAP1, WWTR1, RBL1, PPP2R2A, BTRC, DOCK4, LAMA5, CCND2, EFNA1, IRF3, CREB3L1, ID4, EP300, ISG15, GNG12, YWHAZ, BIRC3, SMAD9, MOB1A, ATF4, SERPINE1, TP73, VAV1, HSP90AA1, VEGFD, MAPK12, ITGB3, VEGFC, LAMB1, ITGA8, PTGS2, YWHAE, LEF1, SMARCE1, RAF1, FPR1, PPP2R3A, COL1A1, HEY1, ITGA3, CREB3L2, PIK3R5, FAS, CTNND1, GHR, G6PC3, ITGB5, PPP2R5B, DPF3, GNG13, WNT3, THBS1, IFNA13, GNAS, PDGFRA, TP53, PPP1CA, EREG, ITGA2B, SPP1, RELN, SKAP1, PIK3R3, LAMC1, TLR2, BCL2, ITGB8, IGF2, IFNA4, ADCY1, CALML4, APC, EFNA3, PDGFD, ARID1A, DLG1, ACTL6A, RHEB, WNT5A, PTK2, FGFR4, PRKACB, BMP2, SMAD7, GNAO1, FZD10, TADA3, MAGI1, IFNAR1, PPP2R5A, SGK2, HSP90AB1, FBXW11, GSTM5, TGFBR1, FN1, TLR3

Column: 12859_2024_5632_MOESM17_ESM.xlsx-sDRW-Unnamed_2
Genes (404): PPP2R3B, DGKZ, YWHAB, SGK3, CDS2, PLCB4, LPIN1, PRKACB, VAV2, WNT2, TGFBR1, FRAT1, PIK3C3, LAMB2, IGF2, PRLR, PLA2G2A, CSNK2A2, PIK3R3, ITGA1, ATF6B, COL6A2, PDGFD, IFNA4, IL12RB1, EREG, PTGS2, CCNA2, STAT5A, PPARG, CDS1, FARP2, AXIN1, JUN, FBXW11, VEGFC, GSTA3, BDNF, AGTR1, SIPA1, LPAR1, ERBB4, CDKN1B, ADCY2, MGST3, PRKCE, RALBP1, BECN1, RALGDS, HEYL, ETNPPL, FGFR2, AR, GH1, RAC1, BCL2, PTCH1, DAPK2, LPCAT1, TGFB2, IFNA14, PLA2G1B, HDAC2, COL2A1, SFRP1, SGK1, EIF4B, CHPT1, HMOX1, PCYT1B, ARNT, CALML4, CREB3L2, SMAD4, MAGI1, GNB2, CREB3, SPI1, NOS3, CXCL12, JAG2, LAMB1, RAPGEF6, RELN, COL1A1, STAT3, ITPR1, RAPGEF2, APLNR, IL15RA, ESR2, ABL1, BCL2L1, TLE4, E2F3, DGKH, COL4A6, CEPT1, GPD1L, PDGFRA, JUP, BTRC, COL9A2, ANGPT1, ACTA2, BCR, GRB2, SKP2, FOS, CDKN1A, ITGB7, KEAP1, SKAP1, PRICKLE3, WNT6, FGF5, ITGA2, ADORA2B, IFNA10, CDKN2B, GSK3B, MECOM, IL13RA1, IL6ST, PTGER2, EGFR, TFAM, PRKD1, MYC, WNT4, GADD45A, IL5RA, ETNK2, EDNRA, PLPP1, IL4, CCNE2, SHH, FAS, CSNK2A1, PLA2G4A, RAPGEF1, PGF, NOTCH3, PPP2R3A, RUVBL1, FZD2, MAGI2, IFNGR1, TIAM1, RBL2, RAP1A, LPCAT4, PPP3CC, MYL4, PTGER3, DDB2, EFNA5, TXNRD1, PLCG2, MMP1, FZD3, TRAF3, FZD4, NOS1, LAMA5, FGF9, GNG7, PIK3CB, WNT8B, RXRG, MMP9, HRAS, CDK4, MAPK14, DGKG, PPP2R1B, TNR, COL4A2, EGF, NFE2L2, E2F1, ITGA9, TNXB, ITGA8, CDC37, ETNK1, RPS6KA5, CER1, CXXC4, PRICKLE4, PMAIP1, IFNGR2, COL1A2, PPP2R5B, VHL, IFNAR1, NCOA4, LAMC2, CHKB, HDAC1, ARNT2, PLCE1, RAF1, NRAS, CHAD, GPD1, FOSL1, CKS1B, PLA2G2F, DCC, PTDSS2, AGPAT5, YWHAE, DKK2, DAPK1, EFNA2, TLE6, CSF1R, JMJD7-PLA2G4B, CAMK2G, PLAT, SERPINE1, EP300, SPHK1, IFNA7, NOTCH2, BAX, MDM2, PLA2G2D, CAMK2B, WNT7A, ADCY3, PRKD2, IL13, PPP2R2A, CRKL, PPARGC1A, EPOR, LRP5, RPS6, PIM2, CTNND2, IL6R, CXCL8, RYR3, MAPK12, PLCB2, LAMC1, GADD45G, AGPAT2, LAMB4, GYS2, ELOB, GNG12, EVL, LEF1, CASP7, DKK4, ARAF, NQO1, ITGA2B, FZD6, ELOC, RASSF1, CCND2, PPARD, COL4A5, VEGFD, CCDC6, THBS2, NCOA1, ITGA3, CSF2RB, CD19, PLPP3, CTNNB1, EFNA4, RRAS, ADCY7, IL6, NTRK1, PML, EDNRB, MET, ANGPT2, THBS1, PPP2R1A, SOX17, GSTM2, EGR1, KLF2, PIK3CG, CDK2, CTBP1, TP53, WIF1, HSP90AB1, NFKB1, BID, PIK3R5, WNT3, GADD45B, GNG13, RET, G6PC3, CREBBP, WNT16, CHKA, DAAM2, FGFR4, LPGAT1, RYK, FZD10, EGLN3, LPIN2, PGS1, NFATC4, FASLG, IFNA13, LAMA1, LGR5, IFNA21, RASGRP3, BMP2, LCP2, ZBTB16, CALM3, ROR1, SLC9A1, HSP90AA1, SFRP5, F2R, DAPK3, GNG3, TPR, PPP2R3C, GHR, EGLN2, RARB, COL4A1, ADCY1, TBL1XR1, CCNE1, GNAQ, LAMA2, VTN, PTGER4, MEF2C, FN1, ITPR2, MAPK3, E2F2, PLD3, KIT, BIRC5, GSTA4, GSTM5, PLA2G15, COL6A3, RAP1GAP, CKS2, BMP4, EGLN1, IL4R, IFNA5, PLIN1, WNT5A, MYB, NOTCH1, RELA, HEY1, DOCK4, MEF2D, IFNA1, CALML3, CASP9, COL4A3, ENAH, FGF23, MAP2K3, SPP1, ADCY9, SIPA1L1, APC, CREB3L1, CTNNBIP1, BIRC3, CNR1, IFNA16, GNAI3, GSTA2, CSNK2B, STAT4, ITPR3, CEBPA, PLA2G6, CALML5, SFRP4, YWHAQ, PLA2G5, CUL2, ITGA5, PRKCG

Column: 12859_2024_5632_MOESM17_ESM.xlsx-e-DRW-Unnamed_2
Genes (376): VEGFD, PPP2R3B, RELN, BMP5, FZD10, PGS1, GNG3, TNFSF4, HRAS, SPP1, PPP1CB, TEAD3, TNFRSF8, COL4A2, RAF1, NRAS, FBXW11, PPP2R1B, TNFRSF1B, HSP90AA1, PLA2G4A, PPARD, AMHR2, PTK2, JMJD7-PLA2G4B, STK3, BMP10, DGKH, GNG12, LPIN1, TGIF1, PPP2R5A, FZD6, IL12RB1, LAMB2, IFNA4, CSF2RB, CTNND2, THBS3, ITGB5, CTNNBIP1, IL10RB, AMH, SGK1, MSTN, LPGAT1, EREG, CCR4, GNG7, BMP4, CSNK2A1, IL27RA, LYPLA1, ACVRL1, CXCL10, IFNA10, IL11RA, CAMK2B, WNT6, PPP2R5B, CHPT1, TNFRSF6B, CHRM2, IL33R, EGF, SCRIB, COL4A1, ITGA10, ERBB4, IL6ST, SMAD9, PTDSS1, COL4A5, IFNA16, CCL14, TCL1B, CREBBP, DCN, PATJ, CREB3, NFKB1, PPP1CA, THBS1, PIK3R3, CTBP1, LTA, CDS2, KIT, RPS6, ATF4, CER1, WNT2, DGKG, PGF, CSNK2A2, IL36RN, ITGB7, COL1A1, IL1R2, CX3CL1, YWHAB, LAMA1, FN1, MAGI1, TP53, IFNGR2, EFNA2, CXCL9, RUVBL1, CDKN1B, BMP2, LEF1, CACYBP, COL6A2, IGF2, DLG1, CD27, IFNA1, SMAD7, CCL16, IL13RA1, TNFSF12, COL4A6, ITGA9, ROR2, SFRP1, TNFRSF25, PRICKLE4, CSH1, IFNB1, SOX17, PEMT, TEAD4, YWHAQ, VTN, PPP2R5D, TNFRSF17, GHR, IFNAR1, TLR2, HSP90AB1, PPP3CC, GNG13, MAPK3, LTBR, BIRC5, CCR9, IL1RN, IL17A, TNFSF15, NTRK1, IFNA21, EP300, PNPLA6, FAS, ID3, PCYT1B, BCL2L1, MYC, ATF2, EIF4EBP1, IL1RAP, PDGFD, CXCL8, SOX2, CCL8, PLPP3, WWTR1, IL6, IFNA13, EPOR, EFNA1, WNT4, PPP2R1A, YWHAE, CDC37, CAMK2G, BRCA1, GYS2, CXXC4, SFRP5, IL5RA, MDM2, PPP2R5E, NF2, G6PC2, BMP6, WNT5A, TBL1XR1, IFNA7, WNT7A, CASP9, FZD3, THBS2, LPCAT1, LAMA2, VEGFC, ROR1, LGR5, IL6R, PLA2G2A, FGFR4, IL19, TNFRSF11B, CCR8, CD19, GPD1L, LRP5, IL9R, SERPINE1, GH2, IL13RA2, PPP2R3C, AXIN1, TP73, CSH2, CSF1R, G6PC3, RASSF1, TLE6, ANGPT1, PLCB4, BIRC3, CTNNA1, IFNA5, IL4R, CXCR6, TGFBR1, NOS3, CCL3, FZD2, SMAD4, CCL27, IL15RA, FGF23, COL2A1, GH1, CREB3L1, DLG4, FGF9, COL1A2, NFATC4, SGK3, COL9A2, LPAR1, BTRC, CXCL11, EFNA4, ITGA1, FMOD, MET, MOB1A, PRL, ID1, GNB2, PRICKLE3, ATF6B, EGFR, BMPR2, PLD3, ITGB8, ITGB3, GDF1, MYB, TGIF2, GRB2, THBS4, IL17RB, IL24, ITGA8, EFNA5, ACKR4, EIF4B, IL13, CDK4, GSK3B, CHAD, CCR10, PDGFRA, DKK4, NGF, CDK2, PTDSS2, ITGA3, PIK3CB, FGF5, TNXB, INHBA, PPP2R2B, GDF15, RELA, LEFTY2, LAMA5, EDA, CXCL1, MAGI2, CDKN1A, IFNA14, CCL4, TNR, COL4A3, F2R, LAMC2, ITGA5, SGK2, FOSL1, COL6A3, NBL1, CCNE1, AGPAT2, CCND2, WIF1, ID4, TSC1, EDAR, ITGA2B, LAMC1, TGFB2, APC, JUN, IL18, CCNE2, WNT8B, PLA2G15, GREM1, CSNK1D, TNFRSF12A, CCL11, FGFR2, LAMB1, LAMB4, FASLG, CCL15, PPP2R2A, TNFSF9, PPBP, RYK, CREB3L2, CTNNB1, FRAT1, BDNF, SFRP4, IFNGR1, IL4, CNTFR, RBL2, ETNK2, FZD4, WNT16, WNT3, CXCL12, CEPT1, CXCL2, YWHAZ, YAP1, PRKACB, MMP7, SMAD1, RAC1, DAAM2, PPP2R3A, ANGPT2, PIK3CG, IL11, PIK3R5, AGPAT5, PRLR, BCL2, IL16, IL17RC, RHEB, DKK2, EFNA3, PRKCG, PLCB2, ITGA2

Column: 12859_2024_5632_MOESM21_ESM.xlsx-COMBINER-Unnamed_2
Caption: dataset as shown in the bar chart. Additional files 16, 17, 18, 19, 20, **21**  Additional file 21. Literature validation of top-6 frequently selected pathway markers predicted by seven pathway activity inference methods for breast cancer dataset
Genes (117): ADAMTS1, FABP4, CSF1, SFRP1, WWC1, CDK7, TEAD4, PPP2CA, FGFR4, PGR, BMP2, CLEC10A, NCOA3, LAMB1, E2F1, PIK3CA, PPARG, NLRP3, BMPR2, FGF7, ESRRB, IGF1, TEK, ATM, SELE, DDIT3, PIK3R5, EGR3, MAP3K11, RAB7A, PDGFRA, SRC, RIGI, HMGN1, FGF2, FAS, PDGFD, FN1, TERT, IL1B, YY1, MAP2K4, WNT2, GAS6, RING1, ERBB2, RPS6KB2, TP53, ACTA2, HSPG2, PRB1, ROR2, BIRC5, CDH15, FLT3, GADD45A, IL10, CCL4, PPARD, YWHAZ, FGFR2, CCNE1, GLI2, FOXO1, LRP5, EZH2, SOX17, GRB2, KIT, IHH, GSK3B, SOCS3, JAK1, PDGFRB, LEF1, BARD1, SOS2, IQGAP1, FOXM1, BRCA1, AKT3, VDAC3, RACGAP1, BMPR1B, TLR4, SMO, PDGFA, LAMA2, MMP2, CXCL12, PRKD1, CSF1R, HGF, IRF3, MAPK13, NGFR, PAK3, IGF2, DDB1, NOTCH2, MAPK10, EIF4EBP1, IKBKB, STAT5A, PODXL, DDB2, EIF2AK2, ITGA4, KDR, BRAF, FOS, IGF1R, LAMA4, MAPK9, SHC2, SPARC, CHUK

Column: 12859_2024_5632_MOESM21_ESM.xlsx-PAC-Unnamed_2
Genes (78): NPM1, CDA, AURKA, HMGCR, ABCG2, KIF2A, RAD1, GGH, MOS, CYP51A1, NDC80, MSMO1, CENPU, RAD51, MYLK, AURKB, YWHAZ, STMN1, ADCY3, PPP2R1A, RACGAP1, GNAI1, FDPS, PGR, BUB1B, NSDHL, YWHAB, CDC6, DPYD, MVK, ERCC6L, SMC4, TUBG1, PIK3CA, PPP2CA, SQLE, BIRC5, CES2, CCNA2, SMC2, BRAF, KIF23, CBX5, CDC20, CDK1, MAPK13, CENPE, RRM2, IDI1, CHEK1, PKMYT1, CENPA, PRC1, TPX2, CCNB1, CDC25C, FBXO5, XRCC3, TDG, RFC4, NUCLEOLIN, HSP90AA1, PIK3R5, TIMELESS, PPAT, NCAPG, UMPS, KIF20A, ECT2, PLK1, ABCC5, KIF2C, BUB1, CDCA8, CCNB2, MAD2L1, RFC5, CDC25A

Column: 12859_2024_5632_MOESM21_ESM.xlsx-PLAGE-Unnamed_2
Genes (85): RUNX1T1, PDGFC, ADCY3, PDGFD, CDC25A, ACTN3, HSP90AA1, MAP2K2, BCL2, HDAC1, PPARD, BUB1, CAV3, CDC25B, E2F1, COL4A1, THBS4, TCF7L2, PLCB3, CCNB1, LAMC1, COL5A3, RXRA, FN1, GSK3B, CHAF1A, EIF4EBP1, GUCY1A2, BRAF, TLN2, MOS, CAV1, GRB2, PLCB1, PKMYT1, ERBB2, COL4A2, FLNC, PAK4, CDK1, FLNA, LEF1, CDC25C, CCNA2, LAMA4, LAMB1, GUCY1B1, GNAI1, MAD2L1, PGR, PAK2, PPP1CA, RPS6KB2, RELN, CCNB2, PLK1, CREB5, PDGFRB, MED1, DOCK1, GUCY1A1, MYLK, NCOR1, IGF1, MYL9, FYN, KIT, PIK3CA, CHUK, COL5A1, TNXB, ITGA7, SMARCA4, CREB1, PRMT1, ATF4, MAPK13, FGFR2, FLT3, TUBB3, COL6A3, COL6A2, PIK3R5, AKT3, PARVA

Column: 12859_2024_5632_MOESM21_ESM.xlsx-GSVA-Unnamed_2
Genes (117): TXNRD1, TRMT112, ALG3, NMT1, FA2H, TALDO1, BUB1, ASNS, GTF3C2, FAAP100, CCT8, SLC7A5, XPO4, MRPS18A, TUBA4A, CANT1, SNRNP70, EIF5B, F11R, CNOT1, CDC6, SART1, PLS1, FMO5, UBE2V1, DUSP1, TCP1, ELL3, ST14, NOSIP, TNS3, MTHFD1, MCM2, PRRC2A, PIEZO1, EIF4E, PA2G4, SLC30A5, GALNT3, PSMD1, TCF3, NQO1, RFC4, PSPH, SYNCRIP, AURKA, SMARCA4, CDC25B, FKBP4, ARPC5L, NDRG1, EIF3B, EDF1, GFUS, CARS1, KIF2C, HDHD5, NUP50, HSP90AA1, CDC25C, DHFR, SLC19A1, CCT5, TXN, LSM4, EPCAM, KCTD15, HDAC1, RFC5, FANCI, RXRA, POR, PSMG1, ATIC, CHMP1A, RRP7A, GIPC1, DYNLT1, GALE, PDCD11, CDC20, GALK1, PREP, UQCR11, SPAG5, CALM1, TRAK1, ABHD11, VDAC1, DNTTIP2, DNAJB2, EIF4G1, NOLC1, IARS1, CNPY3, TRIP13, TM9SF3, CCNB2, AIMP2, POLD1, POP7, MANF, KIF18A, CCT3, INF2, ESRP2, CLTA, TARS1, CCNE1, ANXA11, DHTKD1, TRAF4, NDUFA9, EBP, BZW2, TOMM40, RIPK2

Column: 12859_2024_5632_MOESM21_ESM.xlsx-DRW-Unnamed_2
Genes (96): ATP6V1D, CALM3, CHRNA7, TGFB3, FOS, RAPGEF3, PRKCA, GADD45A, IGF1, ATP2B2, PPP2R1A, MAPK13, PTGER3, DDIT4, TNNC1, CREM, TXNRD1, PIK3R5, TLR2, KCNE1, SMARCA4, DPF1, GSTA1, SLC25A31, FZD1, SLC25A5, PPP2CA, ADCY3, STAT5A, MAP2K2, SMAD4, PIK3CA, SGK1, ACTL6A, CREB1, WNT7B, LRP5, CHUK, NPRL3, FGF7, GSTM4, FZD7, PPP1CA, FGFR2, EIF4E2, GNAI1, PDE1A, FGF18, DDB2, DPF3, SEH1L, TCF7L2, WNT2, AGTR1, PLCB3, GSTM3, LEF1, HTR2B, VDAC2, CACNA1D, AKT3, RAPGEF4, PLCB1, CALM1, ATP2B1, BCL2, TRHR, CACNB3, CACNA1E, EIF4EBP1, CACNB2, EDNRA, E2F1, BRAF, TERT, BDKRB1, SHC2, GSTA2, NQO1, PDGFC, IL10, MAP2K4, FGF2, CREB5, ATP6V1C2, MYL4, GSK3B, RPS6KB2, KDR, ERBB2, TPM1, PLCD1, IGF2, GRB2, ATF4, EIF4E

Column: 12859_2024_5632_MOESM21_ESM.xlsx-sDRW-Unnamed_2
Genes (145): VDAC1, MMP3, ZNF324B, LY96, SHC2, SRPK1, DDB2, CNGA1, ADCY3, CCL3, ATF4, RXRA, ZNF606, ZNF350, NLRP3, CYBB, ACTL6A, GUCY1B1, BDKRB1, RGS2, SRSF3, ZNF544, ATP2B2, FGF2, ERO1A, LRP5, ADRA2A, PLCD1, CD40, TLR3, GTF2IRD1, SLC25A31, KDR, LEF1, GADD45A, CACNA1D, EIF2S1, ERN1, HLA-DRA, CHUK, ZNF93, TLR2, CALM1, PDGFC, CASP7, HLA-DRB1, NXF1, BRAF, MYLK, FGFR4, PDE2A, MAPK13, MAP2K2, FZD1, GSK3B, PIK3R5, SMARCA4, VDAC3, GUCY1A2, TERT, PLCB3, PTGER3, ZNF557, CALM3, PRDM16, GNAI1, DDIT3, IRF3, WNT2, GSTA1, ZNF304, RIGI, STAT3, IRS2, PLN, EIF4EBP1, AKT3, HSPA6, FZD7, SMAD4, ZNF473, SELP, CACNA1E, TCF7L2, VDAC2, GSTA2, EDNRB, IGF2, CHRNA7, CYP1A1, TXNRD1, TNFSF14, PPP1CA, NPR2, MYL9, PPARG, HLA-DPA1, MEF2C, GSTM3, CASP3, CXCL2, RPS6KB2, SELE, PIK3CA, ATP2B1, WNT7B, DPF3, PILRB, DPF1, ZNF516, TGFB3, FGF18, VEGFD, GRB2, BCL2, GUCY1A1, HLA-DQA1, EDNRA, NQO1, TNNC1, TRHR, RYR3, FAS, PDGFD, MAP2K4, SLC25A5, FGFR2, CREB5, HSPD1, PLCB1, HTR2B, E2F1, CREB1, CD74, ERBB2, IL1B, PDE1A, FOS, HLA-DRB5, GNAL, FGF7, PRKCA, AGTR1, JAK1, PDGFRB

Column: 12859_2024_5632_MOESM21_ESM.xlsx-e-DRW-Unnamed_2
Genes (116): PLN, TNNC1, GSTM4, TCF7L2, STAT5B, SGK1, EIF2S1, WNT2, SFRP1, IL1B, PPP1CA, CSNK2A2, KCNE1, GSK3B, ATP6V1D, CYBB, ERO1A, BCL2, LY96, CDC6, ARRB2, CDC25A, CACNB3, NLRP3, E2F1, CHRNA7, IGF1, MAPK13, CD40, HSP90AA1, JAG1, LEF1, EPHX3, RAPGEF4, SLC7A5, PIK3CA, FGF18, DDIT3, BRAF, MAP2K2, PPP2CA, CHUK, GRB2, FZD7, TPM1, IRF3, TLR4, ERN1, GSTM3, RAPGEF3, ATP6V1C2, RUVBL1, SELE, PLCB3, CASP7, RXRA, PLCB1, FAS, GNAI1, CREB5, HSPD1, ATP2B2, STAT3, PGR, SEH1L, FGF7, EIF4E, EIF4EBP1, PAK4, CYP1A1, GSTA2, CACNB2, PPARD, POU2F1, DDIT4, PPARG, SOX17, AHR, CXCL2, EIF4E2, ATF4, LRP5, UGT2B15, AGTR1, RPS6KB2, UGT1A6, CALM3, ATP2B1, CCL3, WNT7B, UGT1A1, UGT1A9, ARNT, MAP2K4, AKT3, CREB1, GSTA1, PRKCA, FZD1, HSPA6, FOS, UGT2B4, CASP3, CREM, UGT2A1, ADCY3, NOTCH2, TLR2, STAT5A, CALM1, MMP3, NPRL3, MYL4, ERBB2, PIK3R5, CSNK2B

Column: 12859_2024_5632_MOESM20_ESM.xlsx-COMBINER-Unnamed_2
Caption: cancer dataset as shown in the bar chart. Additional files 16, 17, 18, 19, **20**  Additional file 20. Literature validation of top-6 frequently selected pathway markers predicted by seven pathway activity inference methods for thyroid cancer dataset
Genes (309): COL4A1, IGF1R, RASGRF1, TFPI, RASA1, ACTC1, MAPK4, TRAF2, NFATC1, HBEGF, PIK3C3, MAP3K4, KDM6A, MAP4K1, NOTCH1, MAP3K8, WNT5A, FLT4, EGFR, AKT3, MAP3K2, CSNK1E, CD55, TAB2, SMAD7, FLNB, LAMC1, TGFBR1, EIF4B, C1S, AXIN1, ADAMTS1, KDR, RB1, ITGB4, CDK2, MAP3K3, CSNK2A1, E2F3, SRC, CSF1R, DKK1, BRCA2, JUN, MAP3K5, DDIT3, FOXM1, PTEN, CFD, RPS6KA5, TNFSF11, FGF1, LRP5, MAPK12, PORCN, HRAS, ATR, PAK6, SMAD4, RASGRP1, DDB2, YAP1, HMGN1, CDKN1B, ELK1, SOD2, TGFA, CDH2, PGF, DKK2, FOS, GADD45A, CDC25B, STK3, TEAD1, C3AR1, OGT, VWF, BAP1, NGF, FOXO1, MET, LIFR, LIMD1, TAB1, MAPK8, MAP4K2, CACNA1A, CASP3, CDKN2A, BAX, MCL1, ITGA4, MAP4K3, DUSP6, NDRG1, SFRP1, NFATC3, RPS6, PTPRR, PAK3, CHUK, JAK1, E2F1, IKBKB, WNT4, MAPK1, ACTB, MAD1L1, MLST8, STAT1, SMAD6, SOS1, C6, F7, MAP4K4, BCL2, CYCS, F2R, CUL1, SENP2, F10, MAP2K5, SKP1, LAMA4, FOXO3, LAMA2, AMOT, NGFR, TP53, FGFR2, CXCL12, LRP6, CCND1, BMP4, FZD9, FAS, VEGFA, CREB1, LDLR, NTRK2, GSK3B, HIF1A, ARRB2, PDGFA, LATS1, SOS2, PRKACA, FRAT1, PPARGC1A, PPM1B, TEK, AREG, TSC1, MAP3K7, ATF4, ABL1, DUSP4, MAP2K3, TEAD4, ATF2, ROR2, WNT1, LAMB3, DVL1, MDM4, RAF1, CACNB3, BIK, TCF7L1, SP1, IRS1, STMN1, ITGA3, NTRK1, RAC1, APC, RASSF1, PRKAA2, PROS1, EIF4EBP1, PLA2G4A, MAP2K2, WNT11, FZD2, C5AR1, TGFB3, ULK2, WNT3, FGF2, F5, PLAU, WIF1, JAG2, BRCA1, LAMB1, CCNE1, HEY1, MAP2K1, SERPIND1, KIT, FGF21, MAPK10, BTRC, FZD3, CAT, ITGA2, THBD, PIK3R2, HCFC1, CCND2, F12, PIK3CD, ANGPT2, MMP14, SMAD3, BMPR1A, RAC2, HEY2, CASP1, CCL5, RRAS, MAPKAPK3, PDGFRA, CXCL10, NFKB2, IL10, NLRP3, ATG13, RAD51, ITGB1, RELA, TAOK1, ACTA2, FGF7, SHC2, PAK1, IL1A, CRKL, FOSL1, LMAN1, CSF1, C1QB, CFH, AGER, SPARC, MAPKAPK5, CCND3, MAP2K4, GRB2, CFI, RELB, HSPA1A, SOX17, PPP3CB, CD14, VGLL4, SCP2, INSR, PMAIP1, PDGFB, MMP9, PRKCD, PTPN11, CACNA1H, SERPINA1, CTNNA2, SETD2, BBC3, FABP4, CDH15, SMAD9, ECSIT, A2M, CSF2, C1QA, DUSP1, CXXC4, NCOA1, PLAUR, BAD, NF2, PLAT, AKT1, CDKN1A, MAPKAPK2, BCL2L11, SRF, RING1, SERPINE1, ITGA6, NOTCH4, CTNNB1, ATF3, PDGFRB, MKNK1, BARD1, PPP3CA, CDH1, JUND, RPS6KA3, RBL2, YY1, BCL6, PIK3C2B, FGFR1, MAPK13, CD44, MMP3

Column: 12859_2024_5632_MOESM20_ESM.xlsx-PAC-Unnamed_2
Genes (116): FBN1, F11R, GP6, HSPG2, CDKN2A, SDC4, EDIL3, ITGA4, LAMB4, ADAM8, NID1, NOTCH1, DLX5, COL4A2, SFN, TNC, IGFBP3, COL4A5, SV2B, ITGB7, ITGA2, CSF2, PPP2R5A, FOSL2, FASN, LAMA5, LAMC1, HELLS, CSPG4, LAMB3, COL5A2, LAMB1, ITGB6, ITGB4, KRT14, VCAM1, PERP, COL5A3, ADRM1, COL5A1, CEBPD, ITGA7, THBS2, RELN, SV2A, FBXW7, MDK, TGFBI, TOP2A, PLAUR, TGM2, VWF, LAMA3, ITGB1, COL11A1, SPHK1, COL4A1, VDR, RAB38, COL3A1, VEGFA, TCF7L1, IL1A, PDGFRB, CCNB2, COL1A2, RAC1, VEGFC, THY1, TBXT, SEC14L2, LAMC2, ADAM15, AXL, ITGB8, LAMA4, ITGA10, CD47, CCN1, COL1A1, COL2A1, ITGA2B, GSK3B, CD14, KDR, SDC1, BRCA2, HMMR, ITGA5, COL7A1, YAP1, F13A1, LAMA2, SDC2, PLAU, COL18A1, PDGFB, KRT5, THBS4, TNXB, THBS1, ITGA6, FN1, ITGA3, CD36, KCNJ15, CD81, CD44, COL6A3, COL6A2, PECAM1, BDKRB2, ITGB5, CSF2RA, SPP1, ITGAV

Column: 12859_2024_5632_MOESM20_ESM.xlsx-PLAGE-Unnamed_2
Genes (192): AGMAT, GOT2, GLS2, LAMA2, MAPKAPK5, LCMT2, IKBKB, COL5A3, LAMC1, COL5A2, GOT1, GLUD1, ECHS1, ASS1, EHHADH, ITGB1, CD44, LAMC2, SETD1B, ITGB6, MAPKAPK2, GAMT, MAPK8, SV2B, COMP, CA2, ASL, SEPHS1, ITGA2, ACAT1, PAK1, SEPHS2, ITGAV, ATF2, MAP3K7, ALDH2, LAMA4, MAPK10, HADHA, PLOD3, RPS6KA3, PYCR3, CREB1, TMLHE, NSD3, HMMR, CEBPA, ITGB8, MAP3K6, CD36, TGFB3, ALDH4A1, ALDH3A2, COL2A1, CTH, AOC1, SETMAR, MAP2K1, CA7, ITGA10, COL3A1, P4HA1, MAPK12, FOS, MAT2B, LCMT1, AASDHPPT, MAP3K12, MAP2K2, COL4A2, PRODH2, MAP2K3, ALDH18A1, BBOX1, MAOB, SDC4, SMS, COL6A2, MAPK13, ITGA7, CD47, LAMB4, MAPK1, THBS1, MAP3K10, MAP4K4, ITGA5, SV2A, METTL2B, MKNK1, CPS1, LAMB1, COL6A3, ITGB4, GRB2, ITGB5, ITGB7, GLUD2, MAP4K3, P4HA2, CKB, ITGA2B, SETD2, MAP3K2, THBS4, LAMB3, COL1A1, OGDHL, ALDH1B1, TNXB, GLUL, VWF, MAT2A, MAP2K5, PLOD2, JUN, GGT5, AASS, CA14, RAF1, SRM, TGFBR1, EHMT1, MAPKAPK3, PAPSS1, RAC1, GCDH, ARG2, TRAF2, ITGA6, KMT5A, PIPOX, CA12, HSPG2, AHCYL2, SUV39H2, GP5, OGDH, SCLY, NOS3, AMD1, MAP4K1, PAPSS2, SDC3, MAP3K3, ITGA3, MAP3K11, THBS2, FN1, SV2C, MAP4K2, LAMA3, COL5A1, RIPK1, GP6, MAP3K5, MAP2K4, ITGA4, ALDH9A1, AMT, STAT1, CA4, RPS6KA5, SP1, MAP3K4, MAPK4, COL4A1, RELN, COL1A2, CBS, PYCR1, HRAS, GATM, TNC, ALDH7A1, PLOD1, MAOA, ELK1, CHUK, MAP3K8, RELA, SDC2, CKMT1B, SPP1, SDC1, KMT5B, LAMA5, COL11A1, RPS6KA1, HEMK1, ASH1L, HADH

Column: 12859_2024_5632_MOESM20_ESM.xlsx-GSVA-Unnamed_2
Genes (129): NOTCH1, GSK3B, BRCA2, COL13A1, CEBPD, G0S2, GALNT6, ACOX2, MMP10, FGFR1, GAA, TP53I3, CTSD, IGFBP6, CFI, PRSS23, SRPX, MMP3, EPHA2, COL11A1, FN1, PIDD1, NR3C1, CTSB, CXCL8, IL6, IL13RA1, PLOD3, COL5A2, RARA, MVP, PDGFRB, MFAP2, TNFRSF1A, HMOX1, PXDN, RBP1, PLAT, LAMC2, PFN2, MAPK12, SMOX, STEAP3, RUNX1, CCND1, CLIC3, TCF7L1, ST6GAL1, CXCL12, CD59, NELL2, CD36, CCL3, CASP1, ACTN1, ADRM1, SERPINE1, PROS1, COL5A1, SPP1, KRT17, NRP1, MMP1, CDKN2A, FBXW7, ITGB4, S100A4, SCEL, PRKCD, TOP2A, FASN, AXL, MMP11, CDKN1A, ADA, MMP12, IGFBP3, MMP9, TGFBI, A2M, COL3A1, ITGB1, COL18A1, ITGA3, SSBP2, COL1A2, BMP1, CD44, TNC, PLAU, PTK7, CDH3, SERPINA1, PMAIP1, CCND3, PERP, FAS, FDXR, POSTN, KRT5, CXCL2, CXCL1, MYO1B, SMAD6, OASL, COL4A2, NQO1, LAMA3, STS, CGB3, RB1, LRRC15, SFN, SPARC, PCNA, CHST2, MET, DLX5, PPP2R5A, HELLS, KRT14, TGM2, APOE, NTS, PLAUR, BTRC, LOXL2, TBXT, VCAN

Column: 12859_2024_5632_MOESM20_ESM.xlsx-DRW-Unnamed_2
Genes (406): HBEGF, GABRE, CHRNG, ITGA6, MSN, ITGA4, ITGA3, KIT, IL4R, GRIK2, EDNRA, CTTN, VAV1, CCKBR, ITPKC, CAMK2G, AREG, COL1A2, SYK, FZD3, PDE1B, GRIN2C, NTRK3, AGTR1, HCLS1, PDE1A, CAMK1D, NPY1R, PCK1, PTPN6, ARHGEF1, GRB2, PTGER3, WNT1, ACTB, ITGA2B, TP53, SV2B, GADD45G, IFNAR2, LPAR1, EDN3, ADORA3, VWF, TRPV1, C3AR1, TBXA2R, FGF17, CHRM3, MAGI2, ATF2, MTNR1A, ITGB6, TWIST1, INSR, CD44, FZD9, CSF1, CREB1, PPP1R12B, CYSLTR1, FGF5, AGT, GRIN1, SLC8A2, ADCY3, SPHK1, GRIA3, HRH1, MAPK1, PPP2R5A, MST1R, ITGB7, LAMB4, LAMA2, COL6A2, TIMP3, NR3C1, TSHR, COL9A3, PENK, FGFR1, NPY5R, PLAUR, ADRA2C, GHR, GLRB, INSL3, NMBR, PIK3CD, EIF4EBP1, HTR5A, IGF1R, HSPG2, CACNA1H, NPFFR1, LHB, IL2RG, ITPR2, GRM6, LAMA4, FGF21, CHUK, ADCY9, FGF7, HTR1E, ARHGEF12, E2F1, COL4A2, WNT4, LPAR2, VAV3, COL4A1, TAC1, GPR35, CDC37, ITGA10, MCOLN1, ITGAV, RELA, GABBR2, CTNNB1, PRKACA, EPOR, FN1, DDIT4, GADD45A, P2RX7, CORT, ELK1, EFNA1, VEGFC, FPR2, HPSE, GABRD, RET, MET, PRLH, AKT3, DCN, HSP90B1, NMB, LPAR6, KDR, PHKA1, CD63, YWHAE, ADM, EFNA3, PDCD4, COL2A1, GNA14, MMP9, PPP1CC, GLP1R, FGF2, PDGFA, RPS6, PPP1CB, GNB1, ROCK1, GNAS, MAP2K2, TNXB, VDAC1, PDGFRA, FRAS1, ITGB5, E2F3, HRC, SV2C, RDX, ITGB4, IL2RB, DDB2, PPIF, PHKB, ORAI2, COMP, PPY, ORAI3, LAMA5, COL4A5, C5AR1, CDKN1A, PKN1, NGFR, PTEN, GPC1, SSTR2, CALML3, ADORA2B, PYY, FPR1, HIF1A, ITGA5, CAMK1, AKT1, FZD10, VEGFA, ADCY7, IL7, ITPR1, PIK3CB, YWHAB, NTSR1, CAV2, CCND2, PAK1, SLC25A6, CD47, CBL, CACNA1D, ITGB1, BAD, NGF, RRAS, NPFF, ADRB3, FGFR2, PTGER4, NPBWR2, ADCY8, THBS4, FLNB, PDGFB, IL6, PLAU, NR4A1, GABRB2, SLC25A4, IQGAP1, RAC1, GRIA4, TSPO, OSM, PPP2R1B, FGF1, FOXO3, WNT7B, CALCA, SDC1, GNAL, GABBR1, LAMC1, MLNR, LAMC2, FRS2, CALCB, TNF, NTRK1, CCND1, WNT11, APLNR, PPP2R3A, TIAM1, PLCB3, RAF1, ATF4, NTS, SOS2, RBL2, IKBKB, BCL2, CSF1R, SRC, MCL1, GABRB3, ITGA2, BCL2L11, THRA, DRD4, CHRNB1, ITGB8, ITPKA, TLR2, HRAS, PGF, MCOLN3, THBS1, CCND3, ERBB4, THBS2, FPR3, GNA15, ANGPT2, PRSS1, HMMR, WNT5B, ANK3, EIF4B, PRSS2, P2RY6, IL3RA, BDKRB2, ITGA7, GABRG3, CYSLTR2, IRS1, MC1R, NMU, NTRK2, STAT3, VDAC3, F2R, SV2A, ARAF, OXTR, PLCD1, CAV1, F2RL2, TSC1, ESR1, CALM1, EGFR, SMO, ITPKB, GADD45B, UCN, PPP3CB, RYR2, PRKACB, YWHAH, LPAR4, GP6, THRB, GNAQ, GRIK5, MYLK, MLST8, PTAFR, GNG11, PIK3R2, CXCR4, GNB3, GNRH1, VDAC2, SMAD2, STK11, ATP2B1, BAX, EZR, LAMA3, FZD5, PDGFRB, RB1, DSPP, WNT3, GP5, RYR1, TNC, SOS1, IGF2, WNT5A, COL6A3, GAB1, P2RY2, SDC4, OSMR, VEGFB, PPP3CA, DROSHA, HTR1F, POMC, CD36, PDE1C, CASP3, COL1A1, PTGER1, CCNE2, HSP90AB1, PRSS3, FLT4, GRIK4, ANK2, MYB, PLCG1, MAPK12, MAPK13, PDGFC, COL9A2, PTPN11, EREG, GRM4, PLCB2, CREB5, SDC2, TEK, RELN, MAP2K1, GPC3, CACNA1A, FLNA, CDKN2A, PTK2B, HRH4, FAS, RRAS2, SST, CASP9, SPP1, ASPH, FLNC, FGF20, ADRA1B, P2RX6
